Paper: PMC6687877
Source: Rummagene, which extracts columns of genes from supplementary tables. Genes are given as human symbols even where the study used another organism, and not in the table's order.

Column: fimmu-10-01796.nxml--Susceptibility_locus
Caption: genes have identified a number of genetic variants influencing treatment response in different vasculitides (**Table 2**)  Genes associated with treatment response in vasculitisITPKCCASP3FCGR2CFCGR3BFCGR2BCCL17CCR5CCL3L1IL1BIFNGHMGB1BCL2L11STX1BBAZ1A/C14orf19SAMD9LHLA-DRB1*0405FCGR2ATNFSF13BABCB1MTHFR
Genes (20): BLK, CASP3, CD40, ERAP1, FCGR2A, GIMAP4, IL10, IL12A, IL12B, IL6, ITPKC, KLRC4, P4HA2, PLG, PRTN3, PSMG1, PTPN22, SEMA6A, SERPINA1, STAT4

Column: fimmu-10-01796.nxml--Locus
Genes (18): ABCB1, BCL2L11, CASP3, CCL17, CCL3L1, CCR5, FCGR2A, FCGR2B, FCGR2C, FCGR3B, HMGB1, IFNG, IL1B, ITPKC, MTHFR, SAMD9L, STX1B, TNFSF13B
